Paper: PMC12815461
Gene lists read by software from the paper's tables and supplementary files (Rummagene). Names were converted to human gene symbols, whatever the organism studied; row order is not kept.

Column: elife-106730-supp1.xlsx-SAINT_WTvsBBO-PreyGene
Genes (28): AGAP3, CLCC1, CNOT3, COPS2, COPS3, COPS4, COPS5, COPS6, COPS7A, COPS8, GPS1, GRAMD1A, GRAMD1B, GRAMD1C, H2BC11, IGF2BP2, NCOA4, PCM1, PHKB, PHTF2, RFC1, SUCO, TAPT1, TMX1, TP53BP1, TRIM13, TRIM27, XIAP

Column: elife-106730-supp1.xlsx-SAINT_EKvsBBO-PreyGene
Genes (8): AGAP3, CLCC1, GRAMD1A, IGF2BP2, SUCO, TAPT1, TMX1, TP53BP1
